Gene lists read by software from the paper's tables and supplementary files (Rummagene). Names were converted to human gene symbols, whatever the organism studied; row order is not kept.

Genes (13): CCL5 CCR7 CD40 CXCL10 CXCL11 CXCL9 IDO1 IL1A IL1B IL6 IRF1 IRF5 KYNU
Column: Table2.xlsx-Sheet1-M1_Macrophage_Polarization

Genes (33): CCL13 CCL17 CCL18 CCL20 CCL22 CCL24 CCL4 CD163 CD200R1 CLEC7A CSF1R CTSB CTSD EGF FASLG FN1 IL10 IL4R IRF4 LYVE1 MARCO MMP14 MMP19 MMP9 TGFB1 TGFB2 TGFB3 TNFSF12 TNFSF8 VEGFA VEGFB VEGFC VEGFD
Column: Table2.xlsx-Sheet1-M2_Macrophage_Polarization

Genes (11): ALK CSF1R ERBB2 FLT3 JAK2 KIT MAPK1 NR3C1 PPP3CC PRKCB VDR
Column: Table3.xlsx-Sheet1-Target

Paper: PMC12507714
